Paper: PMC8911879
Source: Rummagene, which extracts columns of genes from supplementary tables. Genes are given as human symbols even where the study used another organism, and not in the table's order.

Column: fmed-09-833283.nxml--Unnamed_0
Caption: f8, f9, f10, f11, and f12 were selected as radiomic signature, as shown in **Table 2**  Description of the selected radiomic featuresF1F2F3F4F5F6F7F8F9F10F11F12
Genes (10): ATP5PF, F10, F11, F12, F2, F3, F5, F7, F8, F9
